Paper: PMC5110948
Gene lists read by software from the paper's tables and supplementary files (Rummagene). Names were converted to human gene symbols, whatever the organism studied; row order is not kept.

Column: BMRI2016-9127474.nxml--Datasets
Caption: The running times of the datasets testing above are shown in **Table 4**  The computational time comparisonCREBCRPMEF2MYODSRFTBP
Genes (5): CREB1, CRP, MYOD1, SRF, TBP
